Gene lists read by software from the paper's tables and supplementary files (Rummagene). Names were converted to human gene symbols, whatever the organism studied; row order is not kept.

Genes (6): NEUROG3, NKX6-1, PDX1, NEUROD1, FOXM1, MAFA
Column: main.nxml--Gene

Paper: PMC10559747
